Paper: PMC7811787
Gene lists read by software from the paper's tables and supplementary files (Rummagene). Names were converted to human gene symbols, whatever the organism studied; row order is not kept.

Column: peerj-09-10628-s004.xlsx-cox_result-immune-Terms
Caption: total of 542 genes (prognostic DEGs) associated with overall survival in patients with LUAD (**Table S1**)  Cox coefficients and significance of cox regression  Click here for additional data file
Genes (868): CXCL9, TBC1D10C, SPOCK2, GP1BA, ERICH3, CD28, CYP27A1, PRF1, DOCK11, GAB3, EPSTI1, FPR1, CD14, ZNF683, CLEC2B, CD3G, MNDA, APOBEC3G, F13A1, HLA-DQB2, C11orf21, PLA2G2A, PI16, TIPE2, LCP2, GZMA, SKAP1, COTL1, CD22, FGR, PLA2G4C, DPEP2, MAP1LC3C, COL6A6, ICOS, CD52, TCL1A, HLA-DRB5, GPA33, CSF2RA, IL10RA, GPR84, KCNMA1, NTNG1, PTGDR, VSIG1, C19orf38, C1QB, HLA-DQA1, TMEM273, SUSD3, HSD11B1, TREML1, TIGIT, CYSLTR1, HAMP, IL1B, KLHDC7B, IKZF3, CTSS, SAA2, BIN2, RTP5, FGL2, CYBB, ANXA8, CXCR6, TNFRSF8, RAB37, FABP4, TLR1, NCF4, STAC3, CLIC5, MYBPC2, CXCR3, MS4A2, CCL13, APOC1, PLA1A, CDH23, CD5, CMKLR1, NTRK1, EXOC3L4, PLEKHO2, NFATC2, GIMAP6, EGR3, SLC9A9, ARHGEF6, DOCK2, CCDC141, TLR2, FABP3, LGALS2, BLK, CX3CR1, SUCNR1, RUBCNL, FCRL5, ADAMDEC1, DOCK8, EMP3, LAG3, CD70, DUSP2, CLC, TREML2, FCRL1, ADA2, CAMK4, P2RX1, ATP6V0D2, GPR183, CLEC4A, RRAD, RNASE6, SAA4, TBX21, DNASE1L3, SH2D1B, KCNE1, SNX10, CLEC7A, RNASE2, HHLA2, CD300C, HLA-DQB1, KLRC2, ZNF831, NPL, PNOC, TIMD4, GNGT2, POU2AF1, RASGRP4, AQP9, SIGLEC9, FCGR2B, SIGLEC5, MCOLN2, LY75, S100B, TMC8, ADAMTSL4, PTPRO, AICDA, OSCAR, GPR18, TPSD1, MEOX1, CEACAM4, MFAP4, ACKR1, IFFO1, CYTH4, NCKAP1L, EREG, TNFRSF13C, NCF1, GPBAR1, SASH3, MEFV, CCL17, COLEC12, ADGRG5, CD1A, WDFY4, STAP1, SLAMF1, IGSF6, CASP5, CIITA, CLMP, TARP, SFTPA1, EMILIN2, KLHL6, TLR7, TMEM255A, LCK, CCL11, STAT4, GIMAP5, MAP4K1, INPP5D, CPVL, SFTPD, DMBT1, DPF3, VAV1, CR1, IL33R, RHOH, TRAF3IP3, PLD4, VSIG4, IL1A, SLC31A2, NCR3, SPI1, GBP4, C1orf54, CD1C, CHRDL1, TEKT1, ANKRD44, BCL11B, LSP1, PLAAT4, FOLR2, CD27, NCF2, SIGLEC1, RIPOR2, MCEMP1, SIGLEC6, ACP5, PLXDC2, PTGS1, CIBAR2, FCER1G, LRRK2, LPXN, C7, CFP, THEMIS, CTSE, FCGR1A, GPR132, FASLG, PTPN7, WAS, P2RY10, ABCA6, CYSLTR2, CD37, ZNF804A, NKG7, CALHM6, ATP8B4, TTC24, FLT3LG, IVL, TRPV2, UBASH3A, CD300LF, SERPINA1, ADORA3, ITK, MTCL3, ARHGAP25, LILRB1, LAPTM5, C5AR1, UBD, CILP, RAC2, LY9, AREG, GBP1, HLA-DRB1, CD6, ADTRP, P2RY12, GAS7, CCR6, TRAT1, FFAR4, KIR2DL4, TNF, SLC24A4, ARHGAP9, NAV3, RETN, RUNX3, KCNMB1, ZNF80, ITGAX, PARVG, WIPF1, GPR68, PTCRA, PDCD1, ACSM5, PLA2G7, GPR34, LCP1, HLA-G, C1orf162, ANXA8L1, CLDN18, COL6A5, CCL21, LAT, HPGDS, APOBEC3A, GAPT, ABI3BP, TLR8, NUGGC, TRAF1, UBASH3B, LAIR1, SIRPB1, ABI3, PKHD1L1, ITM2A, CPNE5, FCRLA, IL4I1, SLC8A1, IL5RA, APOBEC3D, TNC, ADGRE1, FCRL2, PIK3R6, CD33, SPN, SIGLEC8, ZBP1, IL13RA2, C3AR1, GNLY, GZMB, LRRC25, ZBTB32, EPHB6, CD19, GPR65, IRF4, OASL, NIBAN3, ALOX5, IRAG2, SLC2A9, FERMT3, IL7, CYRIA, AIM2, LST1, FLT3, DDO, GIMAP7, EVI2B, HCK, RASSF4, ASGR2, KLRC3, CCL4, MEI1, IFI44L, HLA-DPB1, SLAMF6, DAPP1, CCL22, TNFAIP8, CARD9, AGAP2, CNR2, FPR2, ART4, RP1, TREM2, SVEP1, HHIP, BTN3A3, SLC2A5, SCIMP, TPSAB1, CD209, XCL2, TNFSF13B, RASAL3, GZMM, ITGB2, HLA-DPA1, TNFRSF9, TNFSF14, SCGB1A1, CCR1, TMEM52B, PRKCB, SAMD3, GRAP2, CCL23, CD40, RGS1, FAS, HLA-DRA, MS4A14, GLB1L3, NELL2, CCDC170, PLEK, CXCR5, GIMAP2, C1QA, SP140, IL21R, TLR4, RGS9, MILR1, SELPLG, KEL, ASB2, HLA-DMB, SERPINA9, ADAM19, SLAMF8, TNFRSF17, GPR82, HVCN1, GPR171, SIT1, LTF, CCR2, IL16, FMO1, PPP1R16B, PREX1, SH2D1A, FAM216B, ZBED2, KCNA3, MYO1G, CCL8, CST6, CD163, EVI2A, TLR10, HLA-DMA, HCLS1, GABRP, MS4A4A, PARP15, HTRA4, CSF2, SAMHD1, GNG2, TFEC, TNFSF12-TNFSF13, SLFN12L, PIK3AP1, FOXP3, ARHGAP15, RGS18, FUT7, MMP9, SCN7A, CTSG, RCSD1, ZAP70, IL37, SIRPA, ITGA4, RGS13, SEPTIN1, P2RX7, GZMK, HLA-DQA2, IRF1, DTHD1, SELP, JAML, KMO, PPP2R2B, HLA-DOA, CHI3L1, APOL3, CD38, HK3, ITGAD, CXCL6, STAC, MS4A7, CYP4F22, CCL3L1, CXCL12, PIGR, SIGLEC10, SOWAHD, CHI3L2, TMEM236, GPR174, PVALB, ITGAM, CXCL13, B2M, CRYBB1, GPR25, FCMR, TNIP3, GBP5, CD3D, VPREB3, ZC3H12D, EOMES, FAM78A, SCGB3A1, CCRL2, TASL, CD48, CD4, CLEC6A, GAL3ST4, IFNG, IKZF1, LILRA6, TNFAIP3, PATL2, CCL14, CCL19, CD74, GPR141, SNX20, PLA2G2D, CCL18, RGL4, HDC, PDCD1LG2, KCNK13, TYROBP, SCTR, HOATZ, RHEX, APOBEC3H, FCGR2C, VEGFD, NLRC4, BHLHE41, GFRA2, SLC1A3, RASSF2, CLEC4E, FCRL4, CD247, ARHGAP30, PRG4, SRGN, CD8B, ST8SIA1, BCL2A1, HTR7, MMP7, ITGB7, CD180, BTK, DOCK10, FLI1, CD53, CD3E, CLEC12A, CD69, CARMIL2, FYB1, KLRG1, NLRC5, DPYD, PSTPIP1, LY86, AOAH, FHAD1, CD79B, IL15, TPK1, MMP3, PDE6G, CD300A, IL33, PTPRCAP, SLC15A3, SYNE3, MSC, HCST, APBB1IP, KBTBD8, CD1B, HLA-F, PIK3CG, CYTIP, ANKRD22, TMIGD2, IDO1, DHRS9, MMP25, CD84, ALOX5AP, CH25H, DCSTAMP, TMEM119, CD86, FCRL6, NFAM1, ADGRF1, LTA, SLA2, JAK3, LYZ, IL32, FCN1, PRAM1, GMFG, GFI1, EGR2, TMEM156, KCNAB2, LILRA3, MRC1, S100A8, CLEC9A, SLC6A12, IFI30, KLRB1, CSTA, DES, ITPRIPL1, CCL3, CD1D, SCML4, LILRA4, CDA, CD96, PILRA, FMO2, LILRB2, MAFB, CD200R1, CD2, MS4A6A, RASGRP2, FGD2, PTPN22, IQGAP2, PVRIG, BIRC3, DNASE2B, RUFY4, RSPO1, MARCO, ITGA8, MATK, MMP12, HLA-DOB, IL9R, HAVCR2, SLC37A2, SIRPB2, SFTPA2, SELL, GHRL, DCANP1, CD79A, CST7, RARRES1, SIGLEC7, SLCO2B1, IL2RA, CCR7, NTRK2, MT1M, CD8A, GGTA1, TNNI2, CCR4, PTGDS, VCAM1, MMRN1, TCF21, CORO1A, DOK2, MYO1F, SIRPG, GBP6, TTC16, KLRC4, IL2RB, PIK3CD, DCN, CRTAM, LILRA5, GZMH, FGD3, CCR8, FPR3, RBP5, RTN1, CD244, TRABD2A, S1PR4, TPSB2, SLC6A20, TRIM22, SIGLEC11, CARD16, CXCL10, ABCD2, FCRL3, PTGFR, IL10, OGN, LTB, CD40LG, TSPAN32, SYNDIG1L, GPR55, SLC25A53, IL7R, GLIPR2, KCNJ10, CADM3, CD226, SFTPC, IL18RAP, LILRA1, HS3ST3B1, RASGRF1, SLC28A3, JAKMIP1, VNN1, LILRB4, PLXNC1, CPED1, TESPA1, SOCS1, PTPRC, MPEG1, IL2RG, VNN2, CXCL14, SAMSN1, TIFAB, TNFRSF13B, CD163L1, SCN2B, ROS1, TXLNB, GBP2, CPA3, ACAP1, MMP28, CR2, IL22RA2, EBI3, C1QC, DPT, SLAMF7, TMEM150B, CD101, TNFSF8, AIF1, POU2F2, SAA1, GLIPR1, GPNMB, ANGPTL1, CCL4L2, P2RY14, CIMIP1, HGF, CLEC5A, FCGR2A, CXCR4, CSF2RB, CD1E, SIGLEC14, PAX5, CD72, ZEB2, ADH1B, PRKCQ, PTAFR, LRRN3, DOK3, P2RY13, FCER1A, IL18R1, TAGAP, GYPC, IL12RB1, LPAR5, CASP1, CEACAM21, PSMB9, OLR1, CLEC4D, NLRP3, JCHAIN, OSM, ERAP2, SLC12A3, LAX1, CD7, STX11, PLAC8, HAPLN3, GIMAP8, CHIT1, ETV7, TNFRSF1B, FDCSP, GIMAP4, GFRA1, PIK3R5, TMEM229B, PYHIN1, ADAMTS8, CCL5, CD274, KLRD1, CLEC17A, APOBR, SAMD9L, ITGAL, HLA-B, LILRB3, FCER2, APOC2, AMPD1, GIMAP1, LAT2, DNAH9, APOE, GATA3, RAB33A, SLA, C16orf54, P2RY8, DNAJC5B, TDO2, CXCL11, MS4A1, CD68, TM6SF1, KCNJ5, WNT10A, KLRC1, CD80, POU3F1, SERPINB9, FCGR3A, LILRB5, SLC7A7, AP1S2, CCR5, MSR1, BTLA, NLRC3, PTGER4, CASS4, GPM6A, SPIB, KRT5, CTLA4, CCNA1, NRROS, CLEC10A, KLRK1, CSF1R, SHISAL2A, APOL4, FXYD1, IRF8, CTSW, ADRB2, L1CAM

Column: peerj-09-10628-s004.xlsx-cox_result-stromal-Terms
Caption: total of 542 genes (prognostic DEGs) associated with overall survival in patients with LUAD (**Table S1**)  Cox coefficients and significance of cox regression  Click here for additional data file
Genes (986): TNFRSF9, RFLNA, ITGB3, ACTG2, KCNQ5, LAX1, P2RY10, TCL1A, PLPP4, CYP26A1, NRXN2, GAS1, GPR68, ALDH1L2, PIK3CG, SEMA3A, FCRL3, CD79B, P2RX1, KCNMA1, PALM2AKAP2, TRPV2, FOXP3, LTA, SGIP1, PRR5L, OMD, LRRN4, CXCL9, CD207, ADAMTSL2, XIRP1, VCAM1, PI15, C1QA, CCL13, SUCNR1, TBX5, PLAU, ADAMTS8, PSTPIP1, CCL2, ALPK2, ZEB2, GPR174, UNC5C, LRRN4CL, WSCD2, SLC16A2, PTGDS, FCRL2, MRC1, ADGRG5, KLHL6, ADGRF1, DOCK11, PDZRN3, TIMD4, SELPLG, THBS1, ISLR, PRG4, AQP9, ITGB2, AOAH, FLRT2, COL14A1, KIRREL1, MEIS3, SLC7A7, PDLIM3, CCDC170, ATP10A, MAFB, SCN7A, HAPLN3, CYSLTR1, PDGFRA, ADAMTS4, IL7R, CD1E, PI16, SFRP2, PLA2G4C, CDH11, TIMP2, HMCN1, NLRC4, CCN5, CCR8, MNDA, FOXF2, WIPF1, TCF4, CCL17, HLA-DRB5, RUBCNL, HLA-DPA1, INSYN2B, LAMA4, MSC, IL10, TIPE2, CXCR5, TLR10, CALHM5, BCL2A1, MXRA8, GCSAML, GPR87, CCN4, MEI1, PLXNA4, PRAM1, MSR1, PTPRD, HTR7, TASL, ABCD2, ALOX5, SYNPO2, CD22, CORIN, SCARF2, CLXN, ZNF385D, IRAG1, CCL23, HMGA2, SLAMF6, DKK3, CHRDL1, ITIH5, CD37, PTPN22, POU2F2, FSTL1, ADAMTSL1, ITGA9, MEOX1, FBXL7, RECK, OLR1, CALD1, CXCL14, KLRB1, ARHGEF6, TSPAN18, SIGLEC7, LAYN, CST6, WDFY4, SASH3, IL2RA, CXCL10, ARHGAP20, EDNRA, TWIST1, CMKLR2, EGR3, PTGDR, FCRL5, S100B, RSPO1, TMEM150B, DOK5, ADH1B, FNDC1, TXLNB, SIRPA, RTN1, MS4A6A, BTLA, LAMP5, GASK1A, GBP5, LOXL1, FAM131B, DTHD1, PILRA, C1QB, NFAM1, FAM216B, SYNDIG1, PIK3R5, GPR34, CLEC4D, ARHGAP15, MMP13, PREX2, MS4A2, LOX, SAA2, COL8A1, SPIB, CSDC2, NAV3, SAA1, PTGFR, CD33, TLR4, LCP2, CXCL12, TNFAIP6, SIGLEC6, CD4, NXPH3, SH2D1A, MATK, LILRB2, RASGRP4, SIRPB2, STAC, FERMT3, NBL1, MMP7, CD1A, ZNF366, ROBO2, CD1C, GLI1, PRKCB, FILIP1L, CYTH4, FAT4, CCL18, DIO3, HLA-DRB1, FAM13C, KRT14, SRPX, TGFB3, ABCA8, PEAK3, COL5A3, DACT1, UNC5B, CAMK1G, FABP4, GIMAP8, COL12A1, FGF2, TREM2, PLPPR4, PLAC9, FIBIN, TDO2, HHIP, KRT5, TM6SF2, GXYLT2, RUNX1T1, FMOD, CD84, SHANK1, PTX3, TSHZ2, LMOD1, COMP, DCN, GPR141, CCN1, SPSB4, ECRG4, SPI1, CX3CR1, PDGFRB, FUT7, ST8SIA1, LAMA2, PCDHGA12, C1R, CSF2RA, COL6A5, MCHR1, RGS22, FDCSP, RHOJ, ROR2, AXL, DKK2, ABCA6, LILRB3, IGDCC4, SGCD, GFPT2, TCF21, NLRP12, MYLK, KCNMB1, RANBP3L, EGR2, SERPINE1, STMN2, CPED1, NETO1, ADAMTS16, STAP1, CNN1, SFRP4, ACAP1, LAPTM5, ADORA3, IQSEC3, IVL, PRELP, MAP1LC3C, HAS2, INHBA, PNOC, GAL3ST4, GALNT15, PIEZO2, MRGPRF, DDR2, RAI2, DNAJC5B, MGP, LILRA4, HRH2, CHSY3, KBTBD8, RYR2, KCNE1, ITGA11, ITIH3, FEZ1, PYHIN1, SLC18A2, CD52, GPR84, JCHAIN, MRC2, FGD2, CYTIP, CCR2, MUC16, RARRES1, NCF1, SIGLEC1, GYPC, CD3E, MMP3, FCGR3B, ITGA8, BCAT1, VGLL3, HLA-DPB1, ZNF365, ITGA4, SHISA3, PTPRO, COL15A1, OSCAR, CSF2RB, EVI2A, PTGER4, HHLA2, ADAM12, HSPB2, GDF5, LSP1, CILP, DPT, CYP1B1, DCSTAMP, GAPT, MCEMP1, HLA-DQA1, C1orf162, FGF14, BCHE, CD19, RNASE6, NFATC2, PLXDC2, DCANP1, MMRN1, MME, KCNN3, NUGGC, CNR2, PCDHGA9, DACT3, CDO1, ZNF521, PGBD5, FAP, FHL1, ZNF469, SIGLEC9, C5orf46, GATA5, CD1B, HSPB7, SFTPC, PRICKLE1, STAB2, FCER2, ITK, SCT, LAIR1, SCIMP, IGF2, TNFRSF13B, APOC2, ADAMTS15, CRTAM, CD2, LRFN5, COL5A1, CPXM1, SMOC2, GZMK, ST6GALNAC5, TNFRSF17, NID2, KCNJ5, MYH11, MFAP5, LY86, SCUBE3, TFEC, RNASE2, FLT3, SPP1, SPARC, TAGLN, CPNE5, ACSM5, SLC9A9, RHEX, NKD2, RGS18, IL21R, CCDC80, ACKR1, NTRK3, PCDH7, IRF8, CDH13, TNFRSF11B, GBP6, HTR2B, NRK, GALNT17, TNN, C3AR1, IL10RA, COLEC12, PCDHGB7, CD5, REM1, IRF4, P2RY14, ITGBL1, MS4A4A, CD28, SIT1, LRRC15, P2RY13, OLFML2B, CD209, CILP2, CTHRC1, PLD4, TCEAL7, FGL2, ROR1, PRR16, NTM, JPH2, DOCK2, PIK3AP1, TLL1, ADAMTS2, IL16, PPBP, RGS1, IL13RA2, IL1B, CD69, P2RX7, BRINP3, IRAG2, MOXD1, SCN2B, MFAP2, ECM2, CTSK, CDH23, VAT1L, SIGLEC8, TPSAB1, LDLRAD4, DAB2, IGSF21, PLN, DOCK8, GLT8D2, CYRIA, CACNA2D1, CSMD2, TRAF3IP3, LST1, ABI3BP, EPHB6, GPNMB, VIM, DOCK10, LRRC32, AOX1, SAMHD1, GJD3, PAMR1, COL6A1, SLA, THEMIS, C5AR1, PEG3, FXYD1, IGF1, FCER1G, CACNG4, TMEM47, CPEB1, FBN1, TMEM236, SVEP1, OGN, WT1, CD86, GIMAP1, AOC3, ACTA2, TGFBI, INMT, GPR176, EPB41L2, CEACAM4, SIGLEC14, FGF7, THBS2, PTGS1, HTRA3, TMEM119, MFAP4, TMEM255A, ANK2, KERA, SNAI2, CXCL13, TLR8, JAKMIP2, PDZRN4, KCNA3, PCSK5, CCR5, PRKG1, TLR7, ARHGAP28, GAP43, PDPN, ARSI, TIFAB, ROS1, LUM, HPGDS, LY6H, CCL19, GFRA1, NLRP3, IL22RA2, POSTN, MSRB3, LTF, SLC2A9, MYBPC2, TIGIT, PRDM6, FRMD6, HGF, UBE2QL1, MYL9, SIGLEC11, HCK, STAB1, COL6A6, DPEP2, SERPING1, ZBP1, PRND, CCL14, NEXN, XYLT1, SNX20, XPNPEP2, MMP9, ANXA8L1, IGSF6, FREM1, LILRB4, RASSF2, TBX4, FAM180A, FGD5, PKNOX2, PLEK, CYTL1, PDE1B, ANXA8, SIGLEC12, FCN1, PAX5, CYS1, ART4, PODN, AIM2, DES, GPR183, RGS4, SLIT3, CADM3, CLEC17A, MAGEL2, GLIPR2, PTGIR, TSHZ3, EOMES, MEDAG, ITGAM, CRISPLD2, CLMP, CNRIP1, CR1, EPYC, ADGRE1, ADAM33, HLA-DQB2, SLC37A2, SPN, COL11A1, IL5RA, CD53, CH25H, ANGPT1, MYOCD, NCF2, CD226, PMP22, NCAM2, HS3ST3A1, ADAMDEC1, TMEM200A, OLFML1, CACNA1C, HS3ST3B1, ALOX5AP, WNT2, CCN2, FPR2, GGTA1, PNMA8A, CD274, LSAMP, FGF1, AIF1, COL16A1, CD79A, SULF1, AMPD1, ZEB1, CXCL6, SEMA3D, TNFSF13B, HAVCR2, CCL21, NOX4, CPXM2, JAML, IKZF3, MS4A7, SUGCT, HLA-DMB, PTGIS, FLI1, ADAMTS5, COL6A2, SERPINF1, CBLN4, ANTXR1, TESPA1, APCDD1L, HEG1, FCGR2A, COL10A1, HSD11B1, DOK2, GDF10, MXRA5, PLA2G2A, SPON1, SLC1A7, SEMA5A, ISM1, TMEM130, SLC1A3, VSIG4, IBSP, ABCA9, FCGBP, ARHGAP31, FCER1A, CLEC4E, MT1M, CDH2, FYB1, CD300LF, MPEG1, COL5A2, SLIT2, WNT7A, TPSD1, FLNC, GREM1, SLC2A5, PCOLCE, GRP, CLEC12A, LTBP2, PGR, THY1, POU2AF1, SLAMF8, DIO2, HECW1, ARHGAP30, C16orf54, RBMS3, GJA5, ACAN, TM4SF18, IGFL2, PTGER2, LRRC4C, MATN3, MMP2, TNFSF8, TMEM158, SAMD3, CASQ2, PODNL1, CD40LG, DHRS9, AEBP1, LRP1, NUDT10, ALDH1A3, RARRES2, CD80, FCGR2B, TNC, CCR1, CD14, LILRB5, SLAMF7, CD200R1, PLA2G5, SSC5D, SLAMF1, FOLR2, ZFPM2, CLEC4G, LILRA5, COL1A2, CTSG, CLEC10A, HLA-DRA, CD200, HLA-DOA, MARCO, LCP1, FBLN2, MMP16, CD180, CPA3, CLEC7A, SIGLEC5, TNFSF4, CRYBB1, MN1, F13A1, LY9, TAGAP, NALCN, CYSLTR2, CCDC8, FAT3, TMEM273, GPR88, KLHL4, KIAA0408, CEACAM21, HEPH, FPR1, NAP1L3, BICC1, FPR3, COL8A2, SAMSN1, PRRX1, COL13A1, CXCL11, NPTX2, ATP8B4, CCR6, MS4A1, C1QTNF7, A2M, FCRL1, BGN, LILRB1, CST1, FBLN1, MMP12, LILRA6, CLEC4A, ZNF831, CPVL, BNC2, HK3, FMO1, RGS13, CALHM6, SGCA, CHRNA1, CSF1R, PTH1R, C1QC, PLA2G2D, ANGPTL1, FN1, HTR2A, SLCO2B1, ALDH1A2, SSPN, LAT2, RELN, PTAFR, CD27, CD163, COL6A3, GAS6, ADAMTS12, WNT10A, IL12RB1, EMILIN1, ITGAL, KCNA5, CD300C, TENM4, KCTD12, GPR65, PDCD1LG2, SPARCL1, C1QTNF1, ITGB8, ASPN, SPOCK1, ELN, PABPC5, ANGPTL2, SIGLEC10, WAS, CCBE1, TSPAN2, CLEC5A, FMO3, PPFIA2, TPSB2, BHLHE22, C1S, RASGRF2, RCSD1, CD300E, NCKAP1L, MDGA1, SULF2, ENOX1, TRAT1, ICOS, PPP1R16B, COL3A1, GNG2, BOC, FMO2, C7, CASS4, LRRC25, BEND6, SCGB1A1, PIK3R6, CCL22, CPZ, LYZ, GFRA2, CD48, VCAN, CTLA4, CCR7, CCR4, CEMIP, ZNF423, PTPRC, STON1, EDIL3, ISLR2, DMBT1, BTK, CCL8, MMP11, BIN2, TIMP3, HLA-DQA2, KIAA1755, FCGR2C, GIMAP6, P2RY12, CYBB, P2RY8, HTRA1, HSPB6, NEGR1, GIMAP4, MAMDC2, COL1A1, PLXNC1, NPR3, FCGR3A, FCRLA, ANKRD44, ADGRA2, HLA-DQB1, PLPP7, CCL11, DLG2, LRRC17, ANOS1, SIRPB1, FCMR, BLK, CHIT1, ADAM19, SV2B, L1CAM, GPC6, HDC, GSTM5, TYROBP, CTSE, EVI2B, GLIPR1, APLNR, GHR, HR, ATP6V0D2, LILRA1, CD3G, CMKLR1, MEOX2, RASGRP2, FCGR1A, KCNK13, EPHA3, CLSTN2, BHLHE41, HS3ST2, GAS7, SELL, FHOD3, CD93, PDE1A, COX7A1, TMEM52B, IKZF1, PPP2R2B
